Gene lists read by software from the paper's tables and supplementary files (Rummagene). Names were converted to human gene symbols, whatever the organism studied; row order is not kept.

Genes (1016): A1CF, ABCA5, ABCA7, ABCB1, ABCB4, ABCC12, ABCC3, ABCC4, ABCD4, ABHD12B, ABHD2, ABHD4, ABLIM1, ACACB, ACD, ACP2, ACSF2, ACSS1, ACTL7B, ACVR2B, ADAD2, ADAM21, ADAM7, ADAM9, ADAMTS13, ADCY4, ADCY9, ADGRA2, ADGRB2, ADGRL1, ADGRV1, ADORA3, AFG1L, AFG2B, AFTPH, AGBL1, AGO2, AGPAT3, AGR3, AHR, AKAP3, AKNA, AKR1D1, ALDH1B1, ALDH2, ALDH3A1, ALG9, ALMS1, AMFR, ANGEL1, ANK1, ANK3, ANKRD17, ANKRD33, AP3S2, APLF, APOL6, APOOL, APP, APPBP2, ARAP2, ARB2A, ARHGAP12, ARHGAP19, ARHGAP44, ARHGAP9, ARHGEF28, ARID5B, ARL6, ARMC5, ARMC9, ARRDC3, ARRDC4, ASB15, ASIC1, ASPHD1, ATAD1, ATF6B, ATG14, ATG4A, ATP6V0A4, ATP6V0E2, ATP7B, ATP8A1, ATP8A2, ATP8B2, ATP9B, ATR, ATRN, AVPI1, BAHCC1, BAZ2B, BBS9, BCAS1, BCL11A, BICD2, BLOC1S3, BLOC1S5, BLTP3B, BLZF1, BNIP2, BOD1, BPIFB4, BRAP, BRF2, BTBD19, BTG2, BTN3A1, BTRC, C12orf42, C19orf47, C1QTNF1, C1orf50, C1orf53, C1orf54, C20orf203, C5orf15, C9orf72, CACNA1D, CADM2, CADPS, CALCB, CALCOCO2, CALD1, CAMSAP2, CARD19, CASD1, CASK, CASKIN1, CASP10, CASP8AP2, CAVIN1, CBLB, CBLN3, CCDC141, CCDC146, CCDC149, CCDC24, CCDC78, CCM2, CCNI2, CCNYL1, CCP110, CCR8, CD160, CD276, CD69, CD99L2, CDC42EP1, CDH2, CDH23, CDH7, CDHR3, CDK17, CDK19, CDKL1, CDKL5, CDKN2A, CELSR1, CELSR2, CEMIP2, CENPL, CENPQ, CEP152, CEP70, CEP97, CERCAM, CETP, CFAP69, CGAS, CHAC1, CHD1L, CHPF, CIMIP7, CLCN2, CLCN7, CLDN11, CLEC12A, CLEC16A, CLEC3A, CLIC2, CLMN, CLN6, CLOCK, CLP1, CLPB, CMTM8, CNGA3, CNNM1, CNNM4, CNPPD1, CNTN6, COBL, COG1, COL11A1, COL12A1, COL18A1, COL4A1, COL4A5, COL9A2, COLEC12, COLGALT1, COLQ, COQ10A, COQ7, CPB1, CPEB3, CPHXL2, CPQ, CPS1, CRHBP, CRISP1, CRLS1, CRPPA, CSRNP2, CTCFL, CTHRC1, CTSH, CUBN, CYLD, CYP24A1, CYP27C1, CYP2R1, DACT1, DAG1, DCAF4, DCAF5, DCAKD, DCBLD1, DCHS2, DCLRE1A, DCTN1, DDAH1, DDHD1, DDX51, DDX59, DEF6, DENND1A, DEPP1, DGCR6L, DGKA, DHRS11, DHX33, DHX34, DHX57, DIP2B, DISP2, DLG5, DMGDH, DMXL1, DNAAF10, DNAH10, DNAH3, DNAH5, DNAH8, DNAH9, DNAJA3, DNAJC13, DNAJC16, DNHD1, DOCK9, DOK6, DPP6, DPP9, DPY19L4, DRC2, DRC9, DSC1, DSG2, DXO, DYDC2, DYNC2I1, DYNLT2, DYNLT5, DZIP3, ECE1, ECHDC2, EFCAB8, EFL1, EFNB3, EFR3B, EHBP1, EIF4E3, ELAVL4, ELF3, ELK1, ELMO2, ELN, EMC2, EML5, EMP2, ENTREP1, EPHA6, ERBB3, ERCC2, ERLIN2, ERMP1, ERO1B, ESCO1, ETV1, ETV3, EVPL, EXO5, EXOC7, EXOG, EXT2, F10, FAAP100, FADS3, FAM110A, FAM131A, FAM13B, FAM168B, FAM221B, FAM9B, FANCB, FANCF, FBLN1, FBXL17, FBXO16, FBXO36, FBXO42, FBXO44, FBXO45, FBXO8, FCGR2A, FCGR2B, FCHO2, FCHSD1, FCSK, FEM1A, FER, FGB, FGD4, FGF13, FHIP1A, FIZ1, FMOD, FNDC3A, FOS, FOXJ2, FOXP2, FOXRED2, FRMD5, FRRS1, FSBP, FUCA2, GABRB2, GAL, GARIN1A, GATB, GBF1, GCNT4, GDAP2, GFAP, GGT7, GIGYF1, GIPR, GJD3, GK, GLCE, GLDC, GLIPR1L2, GLT1D1, GNAO1, GNE, GOLGA8B, GPR132, GPR137C, GPR155, GPR22, GPRC5D, GPSM2, GRAMD1A, GRAMD1B, GRAMD2A, GRAMD4, GREB1, GREB1L, GRIN2A, GRIPAP1, GSTA4, GTF2E2, GTPBP1, GTPBP2, GTPBP3, GUCY1A2, GULP1, GYPC, H3C7, HAUS3, HBP1, HBQ1, HCK, HCST, HDAC4, HEATR5A, HECTD1, HECTD4, HECW2, HEMK1, HEY1, HEY2, HGH1, HK1, HMX3, HOOK3, HPS6, HPSE2, HSD17B2, HSPB9, HTR1D, HYAL3, HYKK, IFI44L, IFITM2, IFNGR1, IFT172, IFTAP, IGFBP2, IL23R, IL4I1, IMPG2, INPP5B, INTS4, INTS6L, IP6K1, IRAK4, ITGA1, ITGA11, ITGA8, ITGAM, ITGB5, ITGB8, ITPKB, ITPR3, ITPRID1, IZUMO1, JADE3, JRK, KANK1, KANK4, KANSL3, KANTR, KATNA1, KATNAL1, KATNIP, KBTBD8, KCNC4, KCNJ5, KCNJ9, KCNMB1, KCTD7, KDM3A, KHDRBS2, KIAA1549, KIAA1958, KIF19, KIF21B, KIR2DL4, KIT, KLHL15, KLHL22, KLK1, KLK3, KLRG1, KNL1, KPTN, KRIT1, KRT6A, KRTAP1-1, KRTAP29-1, KYAT3, LAMA3, LAMC2, LAPTM4B, LAX1, LDB3, LEMD2, LEO1, LEPR, LGI1, LHFPL2, LHX5, LIN7B, LIPG, LMF2, LMLN, LMO7, LNP1, LOC124906010, LOXL4, LPXN, LRBA, LRCH3, LRFN1, LRP1B, LRRC41, LRRC45, LRRC57, LRRN3, LTBP2, LTBR, LTN1, LYSMD3, LZTS2, MACROD2, MAFG, MAFK, MAGEC1, MAGI2, MAN1A1, MAN2A2, MAP3K13, MAPT, MARCHF7, MATCAP1, MATK, MBNL3, MBOAT2, MBTPS2, MCF2L2, MDC1, MDH1B, MECOM, MED13L, MEFV, MEGF8, MEIS3, MET, METRN, METRNL, METTL14, METTL16, MGAM, MGAT4C, MGP, MICU3, MIGA1, MIMS2, MKS1, MMP26, MORN3, MORN4, MOSMO, MSL2, MSL3, MTF1, MTHFSD, MTMR2, MUC17, MUC19, MXRA7, MYL4, MYLIP, MYO1B, MYO5C, MYPN, N4BP1, NAALADL2, NAV2, NBPF3, NCMAP, NCOR1, NDE1, NDP, NDRG4, NDST3, NEBL, NEDD4L, NEK7, NEUROG1, NEXN, NFAT5, NFE2L1, NGFR, NHLRC2, NID2, NIPA1, NKX2-5, NLRP11, NR2E3, NR3C1, NRM, NRXN1, NSF, NT5C2, NTNG1, NUDT17, NUS1, NXN, OASL, ODAD3, OIT3, OMA1, ONECUT2, OOEP, OPRD1, OPRM1, OR2F1, OR4D9, OR5BS1, OTUD7A, OXSR1, P2RY10, P3H4, PABIR3, PACC1, PAFAH2, PAPOLG, PAPPA2, PAQR3, PARD3B, PAWR, PAX7, PBX1, PBXIP1, PCBD1, PCBP4, PCTP, PCYOX1L, PDE3B, PDE4DIP, PDE8A, PDK2, PDPR, PDZD2, PER1, PERP, PGAP3, PGAP4, PGAP6, PHACTR2, PHAF1, PHF24, PHOSPHO2, PHYHIPL, PIAS3, PIGA, PIGO, PIKFYVE, PILRB, PIP4K2C, PKD1L3, PLA2G15, PLA2G6, PLA2R1, PLAGL1, PLBD2, PLCB3, PLD1, PLEKHA3, PLEKHG3, PLEKHG7, PLEKHH2, PLXNA4, PMEPA1, PNPLA4, POLH, POLK, PORCN, POU2AF3, POU3F2, POU6F2, PPARGC1B, PPFIA1, PPFIA2, PPIL4, PPM1J, PPP1R12C, PPP1R9B, PPP3R2, PPT2, PRCP, PRDM15, PRKAA1, PRKAB2, PRKCB, PROSER1, PRPF18, PRSS37, PSG1, PTCH2, PTCHD3, PTGFR, PTGR1, PTPDC1, PTPRB, PYCR3, PYGL, RAB3A, RAB5A, RAC2, RAD51AP2, RAG2, RALGAPA2, RAMACL, RASIP1, RBBP9, RBM15, RBM41, RBSN, RCAN1, RDH10, RECK, RECQL5, RFNG, RGS20, RGS5, RHBDD3, RHOT1, RIMS2, RIMS3, RIN3, RIPK2, RIPOR1, RMP64, RND1, RNF146, RNF24, RNF8, RNPEPL1, ROBO1, RORB, RPP14, RPRD2, RPTOR, RRH, RUSF1, RYR2, S100A10, S100A11, SACM1L, SAG, SAMD14, SAMD9, SANBR, SATB1, SAXO4, SCCPDH, SCML4, SCRG1, SCYL3, SDCCAG8, SEC16A, SELPLG, SEMA3A, SEMA4A, SEPTIN8, SERINC5, SERPINB10, SETD1A, SETD1B, SETD3, SETD9, SFXN2, SFXN5, SGPP1, SH2B3, SH3BP2, SH3TC2, SHANK2, SHC3, SIMC1, SIN3A, SIRT4, SLC10A1, SLC10A7, SLC11A1, SLC12A2, SLC12A7, SLC1A2, SLC1A6, SLC24A2, SLC25A13, SLC25A23, SLC26A11, SLC26A9, SLC27A4, SLC30A10, SLC37A1, SLC37A3, SLC38A12, SLC38A4, SLC38A7, SLC39A7, SLC3A1, SLC4A1, SLC4A4, SLC5A3, SLC75A1, SLC8B1, SLC9A6, SLC9A8, SLCO4A1, SLITRK5, SLX4, SMC2, SMG8, SMG9, SMIM33, SMPDL3B, SMURF1, SNCA, SNX13, SNX16, SNX30, SORL1, SOWAHC, SP4, SPAG17, SPAG6, SPATA2, SPATA20, SPATA3, SPATA7, SPDYC, SPECC1, SPECC1L, SPHKAP, SPIDR, SPIN4, SPPL3, SPRTN, SPTB, SPTBN1, SPTY2D1, SRD5A1, SRGAP1, SRPRA, SRRM4, SSPN, ST3GAL1, ST8SIA1, ST8SIA5, STARD4, STARD9, STAT1, STK26, STK33, STON2, STOX1, SULT4A1, SUPV3L1, SV2C, SVEP1, SYNE1, SYP, SYTL2, TAB1, TANC1, TAOK2, TAS2R4, TASOR, TAT, TBC1D15, TBC1D17, TBC1D5, TCF12, TEAD3, TENM1, TESMIN, TET1, TET2, TEX14, TFAP2C, TGFB2, TGFBR3, THADA, THBS1, THEMIS, TJP1, TK2, TLR6, TMCC2, TMCC3, TMEM127, TMEM131, TMEM165, TMEM171, TMEM175, TMEM184A, TMEM253, TMEM255B, TMEM37, TMEM38A, TMEM40, TMEM42, TMEM53, TMEM68, TMPRSS11A, TMPRSS12, TNFRSF10A, TNFSF11, TNFSF4, TNFSF8, TNN, TNNI1, TNS2, TOP3B, TOP6BL, TPMT, TPST2, TRAF3, TRAF7, TRAPPC12, TRAPPC8, TRDMT1, TRERF1, TRIB1, TRIM2, TRIM38, TRIM7, TRIT1, TRMT2B, TSBP1, TSEN34, TSHZ2, TTC21B, TTLL5, TXK, TXLNA, UBE2Q1, UBQLN4, UBR1, UBR3, UBTD2, UCHL1, UGT8, ULK2, UPP1, USP18, USP32, UTRN, UXS1, VAMP2, VAV1, VCAN, VPS13D, VWA3B, WASHC2C, WBP2NL, WDR53, WDSUB1, WNT2B, WNT3, XKR6, XPO5, XXYLT1, YIPF6, YOD1, ZBED1, ZBTB10, ZBTB20, ZC3H12C, ZDHHC11B, ZDHHC20, ZER1, ZHX3, ZMYND12, ZNF12, ZNF136, ZNF143, ZNF165, ZNF169, ZNF174, ZNF200, ZNF212, ZNF217, ZNF219, ZNF26, ZNF276, ZNF280D, ZNF341, ZNF354A, ZNF391, ZNF408, ZNF436, ZNF438, ZNF44, ZNF445, ZNF483, ZNF493, ZNF496, ZNF503, ZNF507, ZNF510, ZNF525, ZNF536, ZNF558, ZNF569, ZNF594, ZNF606, ZNF609, ZNF621, ZNF624, ZNF652, ZNF675, ZNF678, ZNF681, ZNF688, ZNF689, ZNF691, ZNF703, ZNF704, ZNF737, ZNF740, ZNF83, ZNF879, ZP2, ZPLD1, ZSCAN18, ZSCAN21, ZSCAN22, ZZEF1, ZZZ3
Column: CAS-115-452-s009.xlsx-miR-17-ENS_ID

Genes (1014): A1CF, ABCA5, ABCA7, ABCB1, ABCB4, ABCC12, ABCC3, ABCC4, ABCD4, ABHD12B, ABHD2, ABHD4, ABLIM1, ACACB, ACD, ACP2, ACSF2, ACSS1, ACTL7B, ACVR2B, ADAD2, ADAM21, ADAM7, ADAM9, ADAMTS13, ADCY4, ADCY9, ADGRA2, ADGRB2, ADGRL1, ADGRV1, ADORA3, AFG1L, AFG2B, AFTPH, AGBL1, AGO2, AGPAT3, AGR3, AHR, AKAP3, AKNA, AKR1D1, ALDH1B1, ALDH2, ALDH3A1, ALG9, ALMS1, AMFR, ANGEL1, ANK1, ANK3, ANKRD17, ANKRD33, AP3S2, APOL6, APOOL, APP, APPBP2, ARAP2, ARB2A, ARHGAP12, ARHGAP19, ARHGAP44, ARHGAP9, ARHGEF28, ARID5B, ARL6, ARMC5, ARMC9, ARRDC3, ARRDC4, ASB15, ASIC1, ASPHD1, ATAD1, ATF6B, ATG14, ATG4A, ATP6V0A4, ATP6V0E2, ATP7B, ATP8A1, ATP8A2, ATP8B2, ATP9B, ATR, ATRN, AVPI1, BAHCC1, BAZ2B, BBS9, BCAS1, BCL11A, BICD2, BLOC1S3, BLOC1S5, BLTP3B, BLZF1, BNIP2, BOD1, BPIFB4, BRAP, BRF2, BTBD19, BTG2, BTN3A1, BTRC, C12orf42, C19orf47, C1QTNF1, C1orf50, C1orf53, C1orf54, C20orf203, C5orf15, C9orf72, CACNA1D, CADM2, CADPS, CALCB, CALCOCO2, CALD1, CAMSAP2, CARD19, CASD1, CASK, CASKIN1, CASP10, CASP8AP2, CAVIN1, CBLB, CBLN3, CCDC141, CCDC146, CCDC149, CCDC24, CCDC78, CCM2, CCNI2, CCNYL1, CCP110, CCR8, CD160, CD276, CD69, CD99L2, CDC42EP1, CDH2, CDH23, CDH7, CDHR3, CDK17, CDK19, CDKL1, CDKL5, CDKN2A, CELSR1, CELSR2, CEMIP2, CENPL, CENPQ, CEP152, CEP70, CEP97, CERCAM, CETP, CFAP69, CGAS, CHAC1, CHD1L, CHPF, CIMIP7, CLCN2, CLCN7, CLDN11, CLEC12A, CLEC16A, CLEC3A, CLIC2, CLMN, CLN6, CLOCK, CLP1, CLPB, CMTM8, CNGA3, CNNM1, CNNM4, CNPPD1, CNTN6, COBL, COG1, COL11A1, COL12A1, COL18A1, COL4A1, COL4A5, COL9A2, COLEC12, COLGALT1, COLQ, COQ10A, COQ7, CPB1, CPEB3, CPQ, CPS1, CRHBP, CRISP1, CRLS1, CRPPA, CSRNP2, CTCFL, CTHRC1, CTSH, CUBN, CYLD, CYP24A1, CYP27C1, CYP2R1, DACT1, DAG1, DCAF4, DCAF5, DCAKD, DCBLD1, DCHS2, DCLRE1A, DCTN1, DDAH1, DDHD1, DDX51, DDX59, DEF6, DENND1A, DEPP1, DGCR6L, DGKA, DHRS11, DHX33, DHX34, DHX57, DIP2B, DISP2, DLG5, DMGDH, DMXL1, DNAAF10, DNAH10, DNAH3, DNAH5, DNAH8, DNAH9, DNAJA3, DNAJC13, DNAJC16, DNHD1, DOCK9, DOK6, DPP6, DPP9, DPY19L4, DRC2, DRC9, DSC1, DSG2, DXO, DYDC2, DYNC2I1, DYNLT2, DYNLT5, DZIP3, ECE1, ECHDC2, EFCAB8, EFL1, EFNB3, EFR3B, EHBP1, EIF4E3, ELAVL4, ELF3, ELK1, ELMO2, ELN, EMC2, EML5, EMP2, ENTREP1, EPHA6, ERBB3, ERCC2, ERLIN2, ERMP1, ERO1B, ESCO1, ETV1, ETV3, EVPL, EXO5, EXOC7, EXOG, EXT2, F10, FAAP100, FADS3, FAM110A, FAM131A, FAM13B, FAM168B, FAM221B, FAM9B, FANCB, FANCF, FBLN1, FBXL17, FBXO16, FBXO36, FBXO42, FBXO44, FBXO45, FBXO8, FCGR2A, FCGR2B, FCHO2, FCHSD1, FCSK, FEM1A, FER, FGB, FGD4, FGF13, FHIP1A, FIZ1, FMOD, FNDC3A, FOS, FOXJ2, FOXP2, FOXRED2, FRMD5, FRRS1, FUCA2, GABRB2, GAL, GARIN1A, GATB, GBF1, GCNT4, GDAP2, GFAP, GGT7, GIGYF1, GIPR, GJD3, GK, GLCE, GLDC, GLIPR1L2, GLT1D1, GNAO1, GNE, GOLGA8B, GPR132, GPR137C, GPR155, GPR22, GPRC5D, GPSM2, GRAMD1A, GRAMD1B, GRAMD2A, GRAMD4, GREB1, GREB1L, GRIN2A, GRIPAP1, GSTA4, GTF2E2, GTPBP1, GTPBP2, GTPBP3, GUCY1A2, GULP1, GYPC, H3C7, HAUS3, HBP1, HBQ1, HCK, HCST, HDAC4, HEATR5A, HECTD1, HECTD4, HECW2, HEMK1, HEY1, HEY2, HGH1, HK1, HMX3, HOOK3, HPS6, HPSE2, HSD17B2, HSPB9, HTR1D, HYAL3, HYKK, IFI44L, IFITM2, IFNGR1, IFT172, IFTAP, IGFBP2, IL23R, IL4I1, IMPG2, INPP5B, INTS4, INTS6L, IP6K1, IRAK4, ITGA1, ITGA11, ITGA8, ITGAM, ITGB5, ITGB8, ITPKB, ITPR3, ITPRID1, IZUMO1, JADE3, JRK, KANK1, KANK4, KANSL3, KANTR, KATNA1, KATNAL1, KATNIP, KBTBD8, KCNC4, KCNJ5, KCNJ9, KCNMB1, KCTD7, KDM3A, KHDRBS2, KIAA1549, KIAA1958, KIF19, KIF21B, KIR2DL4, KIT, KLHL15, KLHL22, KLK1, KLK3, KLRG1, KNL1, KPTN, KRIT1, KRT6A, KRTAP1-1, KRTAP29-1, KYAT3, LAMA3, LAMC2, LAPTM4B, LAX1, LDB3, LEMD2, LEO1, LEPR, LGI1, LHFPL2, LHX5, LIN7B, LIPG, LMF2, LMLN, LMO7, LNP1, LOXL4, LPXN, LRBA, LRCH3, LRFN1, LRP1B, LRRC41, LRRC45, LRRC57, LRRN3, LTBP2, LTBR, LTN1, LYSMD3, LZTS2, MACROD2, MAFG, MAFK, MAGEC1, MAGI2, MAN1A1, MAN2A2, MAP3K13, MAPT, MARCHF7, MATCAP1, MATK, MBNL3, MBOAT2, MBTPS2, MCF2L2, MDC1, MDH1B, MECOM, MED13L, MEFV, MEGF8, MEIS3, MET, METRN, METRNL, METTL14, METTL16, MGAM, MGAT4C, MGP, MICU3, MIGA1, MIMS2, MKS1, MMP26, MORN3, MORN4, MOSMO, MSL2, MSL3, MTF1, MTHFSD, MTMR2, MUC17, MUC19, MXRA7, MYL4, MYLIP, MYO1B, MYO5C, MYPN, N4BP1, NAALADL2, NAV2, NBPF3, NCMAP, NCOR1, NDE1, NDP, NDRG4, NDST3, NEBL, NEDD4L, NEK7, NEUROG1, NEXN, NFAT5, NFE2L1, NGFR, NHLRC2, NID2, NIPA1, NKX2-5, NLRP11, NR2E3, NR3C1, NRM, NRXN1, NSF, NT5C2, NTNG1, NUDT17, NUS1, NXN, OASL, ODAD3, OIT3, OMA1, ONECUT2, OOEP, OPRD1, OPRM1, OR2F1, OR4D9, OTUD7A, OXSR1, P2RY10, P3H4, PABIR3, PACC1, PAFAH2, PAPOLG, PAPPA2, PAQR3, PARD3B, PAWR, PAX7, PBX1, PBXIP1, PCBD1, PCBP4, PCTP, PCYOX1L, PDE3B, PDE4DIP, PDE8A, PDK2, PDPR, PDZD2, PER1, PERP, PGAP3, PGAP4, PGAP6, PHACTR2, PHAF1, PHF24, PHOSPHO2, PHYHIPL, PIAS3, PIGA, PIGO, PIKFYVE, PILRB, PIP4K2C, PKD1L3, PLA2G15, PLA2G6, PLA2R1, PLAGL1, PLBD2, PLCB3, PLD1, PLEKHA3, PLEKHG3, PLEKHG7, PLEKHH2, PLXNA4, PMEPA1, PMS2, PNPLA4, POLH, POLK, PORCN, POU2AF3, POU3F2, POU6F2, PPARGC1B, PPFIA1, PPFIA2, PPIL4, PPM1J, PPP1R12C, PPP1R9B, PPP3R2, PPT2, PRCP, PRDM15, PRKAA1, PRKAB2, PRKCB, PROKR1, PROSER1, PRPF18, PRSS37, PSG1, PTCH2, PTCHD3, PTGFR, PTGR1, PTPDC1, PTPRB, PYCR3, PYGL, RAB3A, RAB5A, RAC2, RAD51AP2, RAD54B, RAG2, RALGAPA2, RASIP1, RBBP9, RBM15, RBM41, RBSN, RCAN1, RDH10, RECK, RECQL5, RFNG, RGS20, RGS5, RHBDD3, RHOT1, RIMS2, RIMS3, RIN3, RIPK2, RIPOR1, RMP64, RND1, RNF146, RNF24, RNF8, RNPEPL1, ROBO1, RORB, RPP14, RPRD2, RPTOR, RRH, RUSF1, RYR2, S100A10, S100A11, SACM1L, SAG, SAMD14, SAMD9, SANBR, SATB1, SAXO4, SCCPDH, SCML4, SCRG1, SCYL3, SDCCAG8, SEC16A, SELPLG, SEMA3A, SEMA4A, SEPTIN8, SERINC5, SERPINB10, SETD1A, SETD1B, SETD3, SETD9, SFXN2, SFXN5, SGPP1, SH2B3, SH3BP2, SH3TC2, SHANK2, SHC3, SIMC1, SIN3A, SIRT4, SLC10A1, SLC10A7, SLC11A1, SLC12A2, SLC12A7, SLC1A2, SLC1A6, SLC24A2, SLC25A13, SLC25A23, SLC26A11, SLC26A9, SLC27A4, SLC30A10, SLC37A1, SLC37A3, SLC38A12, SLC38A4, SLC38A7, SLC39A7, SLC3A1, SLC4A1, SLC4A4, SLC5A3, SLC75A1, SLC8B1, SLC9A6, SLC9A8, SLCO4A1, SLITRK5, SLX4, SMC2, SMG8, SMG9, SMIM33, SMPDL3B, SMURF1, SNCA, SNX13, SNX16, SNX30, SORL1, SOWAHC, SP4, SPAG17, SPAG6, SPATA2, SPATA20, SPATA3, SPATA7, SPDYC, SPECC1, SPECC1L, SPHKAP, SPIDR, SPIN4, SPPL3, SPRTN, SPTB, SPTBN1, SPTY2D1, SRD5A1, SRGAP1, SRPRA, SRRM4, SSPN, ST3GAL1, ST8SIA1, ST8SIA5, STARD4, STARD9, STAT1, STK26, STK33, STON2, STOX1, SULT4A1, SUPV3L1, SV2C, SVEP1, SYNE1, SYP, SYTL2, TAB1, TAB2, TANC1, TAOK2, TAS2R4, TASOR, TAT, TBC1D15, TBC1D17, TBC1D5, TCF12, TEAD3, TENM1, TESMIN, TET1, TET2, TEX14, TFAP2C, TGFB2, TGFBR3, THADA, THBS1, THEMIS, TJP1, TK2, TLR6, TMCC2, TMCC3, TMEM127, TMEM131, TMEM165, TMEM171, TMEM175, TMEM184A, TMEM253, TMEM255B, TMEM37, TMEM38A, TMEM40, TMEM42, TMEM53, TMEM68, TMPRSS11A, TMPRSS12, TNFRSF10A, TNFSF11, TNFSF4, TNFSF8, TNN, TNNI1, TNS2, TOP3B, TOP6BL, TPMT, TPST2, TRAF3, TRAF7, TRAPPC12, TRAPPC8, TRDMT1, TRERF1, TRIB1, TRIM2, TRIM38, TRIM7, TRIT1, TRMT2B, TSBP1, TSEN34, TSHZ2, TTC21B, TTLL5, TXK, TXLNA, UBE2Q1, UBQLN4, UBR1, UBR3, UBTD2, UCHL1, UGT8, ULK2, UPP1, USP18, USP32, UTRN, UXS1, VAMP2, VAV1, VCAN, VPS13D, VWA3B, WASHC2C, WBP2NL, WDR53, WDSUB1, WNT2B, WNT3, XKR6, XPO5, XXYLT1, YIPF6, YOD1, ZBED1, ZBTB10, ZBTB20, ZC3H12C, ZDHHC11B, ZDHHC20, ZER1, ZHX3, ZMYND12, ZNF12, ZNF136, ZNF143, ZNF165, ZNF169, ZNF174, ZNF200, ZNF212, ZNF217, ZNF219, ZNF26, ZNF276, ZNF280D, ZNF341, ZNF354A, ZNF391, ZNF408, ZNF436, ZNF438, ZNF44, ZNF445, ZNF483, ZNF493, ZNF496, ZNF503, ZNF507, ZNF510, ZNF525, ZNF536, ZNF558, ZNF569, ZNF594, ZNF606, ZNF609, ZNF621, ZNF624, ZNF652, ZNF675, ZNF678, ZNF681, ZNF688, ZNF689, ZNF691, ZNF703, ZNF704, ZNF737, ZNF740, ZNF83, ZNF879, ZP2, ZPLD1, ZSCAN18, ZSCAN21, ZSCAN22, ZZEF1, ZZZ3
Column: CAS-115-452-s009.xlsx-miR-17-Symbol

Genes (477): AANAT, ABCA7, ABCB1, ABCD4, ABHD17C, ACP2, ACSM5, ACVR2B, ADAMTS13, ADCY7, ADGRL1, AFG2B, AKAP7, ALDH1A2, ALDH1B1, ALDH1L1, ALDH2, ALDOB, ALKBH8, AMT, ANTXR1, ANXA9, APOBEC3B, APOOL, APP, ARHGAP29, ARHGAP35, ARK2N, ARMC5, ARMC9, ARSB, ATG4A, ATP1A4, ATP7A, ATP8B2, ATP9B, AXL, BAZ2B, BLOC1S3, BLTP2, BMP1, BNIP2, BOD1, BTG2, BTN3A1, C17orf100, C1orf87, C3orf62, C4orf33, C5orf63, C6orf58, CACNA1D, CACNA1E, CALCB, CALCOCO1, CAMKK2, CAPN11, CARD19, CATSPER3, CCDC102B, CCDC17, CCDC181, CCDC60, CCL28, CCM2, CCNG2, CD19, CD37, CD4, CDC42BPA, CDH23, CDK10, CDK19, CENPL, CENPQ, CEP152, CFAP52, CHAC1, CLEC16A, CLN6, CLPTM1, CLSTN3, CMTM8, CNGA3, CNIH3, CNKSR1, CNPPD1, COQ7, CPA4, CSMD2, CSNK1G1, CSRNP2, CTHRC1, CTSL, CTSO, CX3CR1, CXCL10, CXCR2, CYP1B1, DCAF4, DCAF5, DCBLD1, DCUN1D4, DDAH1, DDHD1, DDX51, DENND2C, DGAT1, DGCR2, DGCR6L, DGKG, DHX58, DIO2, DIP2B, DIPK2A, DMD, DNAH8, DNAH9, DNAJA3, DNAJC25, DNMBP, DOCK11, DPP9, DPY19L4, DSG2, DXO, E2F7, EFCAB6, EHBP1, EID2, EID2B, EIF2AK3, ELFN1, EMCN, EML5, ENPP1, EP400, EPHA4, ERBB3, ERC2, ERCC6L2, EXD3, EXOC6B, EXOC7, EXOSC10, EXT1, FAM131A, FANCE, FANCF, FAS, FBXO32, FCGRT, FGD4, FGD6, FJX1, FLT4, FMOD, FN1, FOXJ2, FPGT, FRRS1, GALR1, GARIN1A, GDPD4, GGT7, GMEB1, GMPR, GNG3, GPNMB, GPR137B, GRHL3, GRIK2, GSTM3, GSTM5, HACL2, HBB, HECTD1, HECTD2, HECTD4, HEG1, HELZ2, HOXB4, IFI44L, IFIT3, IFNGR1, IGSF8, IL17B, IL17RA, IL3RA, IL4I1, ILDR2, INTS4, ITGA8, ITGB6, ITK, JADE2, KCNA7, KCNH5, KCNK15, KCNT1, KDM3A, KIAA1328, KIF19, KLK1, KNL1, KRT13, KRT15, KRT36, L3HYPDH, LAMC1, LAPTM4B, LBH, LCP2, LCTL, LGR4, LIN7B, LIX1L, LMF2, LMO7, LNX2, LRRC41, LRRTM4, LTBP2, LTN1, LYSMD3, MAP2K7, MASP1, MBNL3, MBOAT2, MDH1B, ME1, MED13L, MEI1, MEIOSIN, METTL14, MFN2, MMGT1, MMP24, MN1, MSH4, MSL2, MTCL2, MTF1, MTHFSD, MVP, MX2, MYLIP, MYO5A, NAGA, NAT14, NBEA, NBN, NBPF11, NCDN, NEDD4, NEDD4L, NEIL1, NFE2L1, NFKBIZ, NID1, NID2, NKX2-5, NR3C1, NT5C2, NYAP1, OR10H1, OR7D4, PACC1, PADI1, PADI2, PAGE4, PAPOLG, PARD3B, PARP3, PAWR, PCDHA4, PCDHB16, PCNX2, PCTP, PDE4B, PDPR, PDZD8, PHOSPHO2, PIAS3, PKP4, PLEKHA2, PLOD2, PNPLA4, POFUT3, POMGNT1, PPP1R12C, PPP1R3B, PPP1R9A, PRKAB2, PRKCZ, PROSER1, PSD3, PSD4, PTPRB, QRSL1, RAB3D, RAC2, RAD9B, RAMP2, RANBP17, RARB, RASL10B, RBBP9, RC3H2, RCAN1, RDM1, REEP6, RGCC, RGS17, RHOU, RIMS3, RIPK2, RNF128, RNF139, RNF212, RNF227, RNF26, RNF8, RPA4, RPS6KA1, RSAD1, RSPH3, S100A11, SACM1L, SAMD14, SAMD9, SANBR, SEC14L2, SELPLG, SEPTIN8, SERINC5, SETD1A, SETD1B, SETD9, SH2B3, SH3BP2, SH3BP5L, SHLD3, SIDT2, SIPA1L3, SKAP1, SLC10A7, SLC12A2, SLC12A7, SLC16A14, SLC17A5, SLC26A6, SLC28A3, SLC33A2, SLC38A9, SLC39A7, SLC4A1, SLC67A2, SLC75A1, SMG8, SMG9, SMIM13, SOD3, SORL1, SOX12, SPA17, SPACA9, SPAG6, SPEG, SPRTN, SPTAN1, SPTBN2, SPTBN4, SPTSSB, SPTY2D1, SRPRA, SSX3, ST3GAL1, ST3GAL5, STK33, STK36, STON1, SYNJ1, SYT14, SYT5, SZT2, TAF1A, TANGO2, TBCCD1, TBX19, TEP1, TEPSIN, TERT, TET2, TEX12, THAP8, THTPA, TLL2, TLR5, TMC4, TMEM121B, TMEM131, TMEM168, TMEM232, TMEM37, TMEM38A, TMEM68, TMEM81, TMPRSS9, TNFRSF10A, TOM1L2, TOX2, TRAF3, TRAPPC12, TRERF1, TRPM6, TSC22D1, TSC22D3, TSEN34, TSHB, TSLP, TTC31, TTLL10, TTPAL, TXLNA, TYSND1, UBE2Q1, UBE4B, UBN1, UBR1, UBR3, UPP1, USP51, USP54, VPS50, WASL, WDFY1, WDR27, WDR35, WDR53, WDR75, WDR76, WDSUB1, WNT10A, XNDC1N, ZACN, ZBTB21, ZBTB24, ZBTB40, ZC3H12C, ZFHX2, ZFP69B, ZMYM5, ZNF10, ZNF135, ZNF136, ZNF169, ZNF200, ZNF273, ZNF318, ZNF32, ZNF320, ZNF347, ZNF430, ZNF493, ZNF512B, ZNF555, ZNF568, ZNF605, ZNF652, ZNF737, ZNF8, ZNF93, ZNHIT6, ZNRF1, ZSCAN18, ZSCAN2
Column: CAS-115-452-s009.xlsx-miR-18a-ENS_ID

Genes (477): AANAT, ABCA7, ABCB1, ABCD4, ABHD17C, ACP2, ACSM5, ACVR2B, ADAMTS13, ADCY7, ADGRL1, AFG2B, AKAP7, ALDH1A2, ALDH1B1, ALDH1L1, ALDH2, ALDOB, ALKBH8, AMT, ANTXR1, ANXA9, APOBEC3B, APOOL, APP, ARHGAP29, ARHGAP35, ARK2N, ARMC5, ARMC9, ARSB, ATG4A, ATP1A4, ATP7A, ATP8B2, ATP9B, AXL, BAZ2B, BLOC1S3, BLTP2, BMP1, BNIP2, BOD1, BTG2, BTN3A1, C17orf100, C1orf87, C3orf62, C4orf33, C5orf63, C6orf58, CACNA1D, CACNA1E, CALCB, CALCOCO1, CAMKK2, CAPN11, CARD19, CATSPER3, CCDC102B, CCDC17, CCDC181, CCDC60, CCL28, CCM2, CCNG2, CD19, CD37, CD4, CDC42BPA, CDH23, CDK10, CDK19, CENPL, CENPQ, CEP152, CFAP52, CHAC1, CLEC16A, CLN6, CLPTM1, CLSTN3, CMTM8, CNGA3, CNIH3, CNKSR1, CNPPD1, COQ7, CPA4, CSMD2, CSNK1G1, CSRNP2, CTHRC1, CTSL, CTSO, CX3CR1, CXCL10, CXCR2, CYP1B1, DCAF4, DCAF5, DCBLD1, DCUN1D4, DDAH1, DDHD1, DDX51, DENND2C, DGAT1, DGCR2, DGCR6L, DGKG, DHX58, DIO2, DIP2B, DIPK2A, DMD, DNAH8, DNAH9, DNAJA3, DNAJC25, DNMBP, DOCK11, DPP9, DPY19L4, DSG2, DXO, E2F7, EFCAB6, EHBP1, EID2, EID2B, EIF2AK3, ELFN1, EMCN, EML5, ENPP1, EP400, EPHA4, ERBB3, ERC2, ERCC6L2, EXD3, EXOC6B, EXOC7, EXOSC10, EXT1, FAM131A, FANCE, FANCF, FAS, FBXO32, FCGRT, FGD4, FGD6, FJX1, FLT4, FMOD, FN1, FOXJ2, FPGT, FRRS1, GALR1, GARIN1A, GDPD4, GGT7, GMEB1, GMPR, GNG3, GPNMB, GPR137B, GRHL3, GRIK2, GSTM3, GSTM5, HACL2, HBB, HECTD1, HECTD2, HECTD4, HEG1, HELZ2, HOXB4, IFI44L, IFIT3, IFNGR1, IGSF8, IL17B, IL17RA, IL3RA, IL4I1, ILDR2, INTS4, ITGA8, ITGB6, ITK, JADE2, KCNA7, KCNH5, KCNK15, KCNT1, KDM3A, KIAA1328, KIF19, KLK1, KNL1, KRT13, KRT15, KRT36, L3HYPDH, LAMC1, LAPTM4B, LBH, LCP2, LCTL, LGR4, LIN7B, LIX1L, LMF2, LMO7, LNX2, LRRC41, LRRTM4, LTBP2, LTN1, LYSMD3, MAP2K7, MASP1, MBNL3, MBOAT2, MDH1B, ME1, MED13L, MEI1, MEIOSIN, METTL14, MFN2, MMGT1, MMP24, MN1, MSH4, MSL2, MTCL2, MTF1, MTHFSD, MVP, MX2, MYLIP, MYO5A, NAGA, NAT14, NBEA, NBN, NBPF11, NCDN, NEDD4, NEDD4L, NEIL1, NFE2L1, NFKBIZ, NID1, NID2, NKX2-5, NR3C1, NT5C2, NYAP1, OR10H1, OR7D4, PACC1, PADI1, PADI2, PAGE4, PAPOLG, PARD3B, PARP3, PAWR, PCDHA4, PCDHB16, PCNX2, PCTP, PDE4B, PDPR, PDZD8, PHOSPHO2, PIAS3, PKP4, PLEKHA2, PLOD2, PNPLA4, POFUT3, POMGNT1, POU5F1B, PPP1R12C, PPP1R3B, PPP1R9A, PRKAB2, PRKCZ, PROSER1, PSD3, PSD4, PTPRB, QRSL1, RAB3D, RAC2, RAD9B, RAMP2, RANBP17, RARB, RASL10B, RBBP9, RC3H2, RCAN1, RDM1, REEP6, RGCC, RGS17, RHOU, RIMS3, RIPK2, RNF128, RNF139, RNF212, RNF227, RNF26, RNF8, RPA4, RPS6KA1, RSAD1, RSPH3, S100A11, SACM1L, SAMD14, SAMD9, SANBR, SEC14L2, SELPLG, SEPTIN8, SERINC5, SETD1A, SETD1B, SETD9, SH2B3, SH3BP2, SH3BP5L, SIDT2, SIPA1L3, SKAP1, SLC10A7, SLC12A2, SLC12A7, SLC16A14, SLC17A5, SLC26A6, SLC28A3, SLC33A2, SLC38A9, SLC39A7, SLC4A1, SLC67A2, SLC75A1, SMG8, SMG9, SMIM13, SOD3, SORL1, SOX12, SPA17, SPACA9, SPAG6, SPEG, SPRTN, SPTAN1, SPTBN2, SPTBN4, SPTSSB, SPTY2D1, SRPRA, SSX3, ST3GAL1, ST3GAL5, STK33, STK36, STON1, SYNJ1, SYT14, SYT5, SZT2, TAF1A, TANGO2, TBCCD1, TBX19, TEP1, TEPSIN, TERT, TET2, TEX12, THAP8, THTPA, TLL2, TLR5, TMC4, TMEM121B, TMEM131, TMEM168, TMEM232, TMEM37, TMEM38A, TMEM68, TMEM81, TMPRSS9, TNFRSF10A, TOM1L2, TOX2, TRAF3, TRAPPC12, TRAPPC13, TRERF1, TRPM6, TSC22D1, TSC22D3, TSEN34, TSHB, TSLP, TTC31, TTLL10, TTPAL, TXLNA, TYSND1, UBE2Q1, UBE4B, UBN1, UBR1, UBR3, UPP1, USP51, USP54, VPS50, WASL, WDFY1, WDR27, WDR35, WDR53, WDR75, WDR76, WDSUB1, WNT10A, ZACN, ZBTB21, ZBTB24, ZBTB40, ZC3H12C, ZFHX2, ZFP69B, ZMYM5, ZNF10, ZNF135, ZNF136, ZNF169, ZNF200, ZNF273, ZNF318, ZNF32, ZNF320, ZNF347, ZNF430, ZNF493, ZNF512B, ZNF555, ZNF568, ZNF605, ZNF652, ZNF737, ZNF8, ZNF93, ZNHIT6, ZNRF1, ZSCAN18, ZSCAN2
Column: CAS-115-452-s009.xlsx-miR-18a-Symbol

Genes (504): ABCA7, ABCD4, ABHD17C, ACSL1, ACSM4, ADAMTS13, ADAMTS18, ADCY7, ADGB, ADGRA2, ADGRE1, ADGRL3, ADORA3, ADRB2, AFAP1, AFG2B, AGER, AK7, AKR1D1, ALDH3A2, ALDH7A1, ALDH8A1, AMOT, ANKDD1B, ANKFY1, ANKHD1-EIF4EBP3, ANKRD18B, ANKRD33, ANKS3, ANXA4, AOX1, AP3S2, ARK2N, ARL5B, ARL6, ATAD1, ATG14, ATMIN, ATP11B, ATP7B, ATP8A2, AZIN2, B4GALNT2, BAZ2B, BCAS3, BLOC1S3, BOC, BOD1, BPIFB1, BRAP, BRF2, BRWD1, BTG2, BTN3A1, C12orf43, C14orf93, C1orf53, C2CD2L, C4orf33, C6orf47, C8orf88, C9orf72, CACNA1H, CACNA2D1, CALCOCO2, CAMKK2, CAMTA2, CASP10, CASP14, CAT, CCDC170, CCL23, CCND2, CCR1, CD109, CD180, CD37, CEMIP2, CEP126, CEP15, CFAP44, CFAP61, CFAP65, CHAC1, CHIC1, CHPF, CIDEA, CLN6, CLNK, CLSTN1, CMTM8, CNTN6, COL23A1, COL6A3, COQ7, COTL1, CPS1, CRIM1, CRTAC1, CRY2, CSAG3, CSMD2, CTSH, CYBB, CYP1A2, CYP4A22, CYP4F11, CYP4F3, CYTH3, DAAM1, DENND5A, DGLUCY, DHX34, DHX58, DIABLO, DIPK2A, DLG2, DLG5, DNAH8, DNAH9, DNAJA3, DNAJC27, DOK6, DOP1B, DPY19L4, DRD5, DRP2, DSCAM, DTNB, EEF2K, EFCAB6, EFCAB7, EFNA1, EIF2AK4, ELMOD2, ELN, EML3, EML5, EML6, EN2, ENDOU, ENPP6, EOGT, EPB41L5, EPCIP, EPG5, EPSTI1, EXD1, EXT2, EZH1, FAAP100, FAM117B, FAM13B, FAM221A, FANCE, FBLN5, FBXO42, FERRY3, FETUB, FHIP2A, FKBP9, FNDC3A, FRMD5, FRRS1, FSBP, FYB1, FYN, GAL, GATB, GFPT2, GIPC2, GIPR, GLCE, GLYCTK, GMNC, GOLGA8B, GOLGA8S, GPRC5D, GPRC6A, GPSM2, GPSM3, GRAMD2B, GRAMD4, GREM1, GRHL1, GRHL2, GRP, GTPBP2, GTPBP3, GULP1, H3C6, HARS2, HBB, HCN1, HCN3, HECTD1, HECTD4, HERPUD2, HIF1A, HINFP, HIP1, HOOK3, HS6ST3, IFT172, IGF1, IL17D, IL1R2, IMPACT, IRF2BPL, ITGAM, ITGAX, ITGB8, JMY, JUND, KCND2, KDM4A, KDM7A, KIAA1217, KIAA1549, KIF15, KIF18A, KLF4, KLHL6, KLRG1, KPTN, KRABD2, KRT24, KRTAP8-1, L3MBTL4, LAMB1, LAMB4, LAMC1, LANCL1, LCORL, LGALS12, LGALS9, LGR4, LIMCH1, LIMK1, LIMK2, LIPT1, LMBR1L, LMF2, LMLN, LMO1, LMO7, LONRF1, LRFN3, LRRC1, LTBP1, LTN1, MAGEA6, MAGI3, MAML1, MAN2A2, MATR3, MBOAT2, MBOAT4, MCM10, MED9, MEGF8, METTL25, MGA, MGAT3, MID1, MITF, MMP26, MSL2, MT3, MTHFSD, MTMR3, MTRF1, MUC13, MUC19, MVP, MYADM, MYLIP, MYLK4, MYO16, MYO5A, MYO9A, NAA35, NANP, NAT14, NECAB1, NECAB3, NEK7, NELFB, NEURL2, NEXMIF, NFATC2, NFIA, NHLRC2, NIPA1, NIPAL2, NR2F2, NR3C1, NRBP2, NRM, NTRK1, NUDT18, ONECUT2, OOEP, OSBPL2, OTUD6B, OXSR1, P2RY10, PACC1, PAGE2, PANK3, PAPPA2, PAQR7, PAX6, PBXIP1, PCOLCE, PCSK6, PDE4DIP, PDGFRA, PDIK1L, PERP, PGBD2, PIBF1, PIGA, PIK3C3, PINLYP, PLA2G6, PLAGL1, PLB1, PLCB4, PLOD2, PML, PPARD, PPARGC1B, PPFIBP2, PRDM12, PRIM2, PRKAA2, PRKG1, PRKG2, PRODH2, PROSER1, PRSS2, PSMA8, PTK7, PTPN4, PTPRB, PTPRR, PUS10, PYGL, RAB12, RAB6D, RABL2B, RAC2, RALGPS2, RARB, RBM15, RBM46, RCBTB1, RDH10, RDM1, RGL2, RHBDD3, RIC8A, RLIM, RNF152, RNF183, RNF24, RNF8, RNPEPL1, ROR1, RPS6KL1, RTL6, S100A11, S100A9, SACM1L, SATB1, SATB2, SCHIP1, SCN2A, SCN4A, SCNN1D, SCUBE3, SEC24A, SEPTIN4, SERPINB10, SHOC1, SLC16A3, SLC16A4, SLC1A3, SLC25A45, SLC25A51, SLC26A4, SLC2A13, SLC38A11, SLC39A1, SLC39A12, SLC44A4, SLC4A1, SLCO1C1, SNTG1, SPAG17, SPEG, SPIN4, SPMIP4, SPTY2D1, SRPRA, ST3GAL1, STK35, SULT1A2, SYNJ2, TAAR5, TAL2, TANGO2, TASOR, TBC1D22B, TCF12, TCF7, TCTN2, TEKT2, TGFB2, TGFBR3, TIGD2, TIPE1, TIRAP, TLR10, TMED8, TMEM164, TMEM38A, TMEM40, TMEM47, TNFRSF10A, TNFRSF21, TNN, TOB2, TPMT, TRAF3, TRAPPC8, TRDN, TRERF1, TRIM69, TRPM1, TSC2, TSEN34, TSHZ1, TSPOAP1, TST, TTC21B, TTC8, TTLL13, TXLNA, TXLNB, TXNDC16, TYW2, UBR1, ULK2, ULK3, USP30, USP31, UTRN, VAV1, VPS35L, VWDE, WASHC5, WASL, XXYLT1, YPEL5, ZBTB24, ZBTB4, ZDHHC20, ZDHHC21, ZIC5, ZKSCAN2, ZKSCAN3, ZKSCAN8, ZMYM6, ZNF12, ZNF148, ZNF212, ZNF225, ZNF263, ZNF280B, ZNF329, ZNF341, ZNF385D, ZNF404, ZNF426, ZNF44, ZNF491, ZNF507, ZNF536, ZNF552, ZNF567, ZNF569, ZNF595, ZNF614, ZNF652, ZNF678, ZNF680, ZNF761, ZNF77, ZNF793, ZNF81, ZNF843, ZNF93
Column: CAS-115-452-s009.xlsx-miR-19a-ENS_ID

Paper: PMC10859618 (part 1 of 4)
